Paper: PMC7469973 (part 2 of 3)
Source: Rummagene, which extracts columns of genes from supplementary tables. Genes are given as human symbols even where the study used another organism, and not in the table's order.

Column: ERJ-00217-2020.Supplementary_Tables.xlsx-Table_E7-Unnamed_2
Genes (295): AACS, ACOT7, ACVR1B, ACVRL1, ADAM8, ADAMTSL2, ADGRG3, ADK, AGAP3, AIF1, ANAPC16, ANTKMT, AP3M1, ARHGAP19, ARHGAP27, ARID3A, ARVCF, ASCC1, ASIC3, ASPHD2, ASPNAT, ATG9B, ATP1A1, ATP6V0B, ATP6V0E2, ATP8B2, AVPI1, AXIN1, B2M, B4GALT2, BAHD1, BIN3, BMF, BOLA3, BRI3BP, BSG, C6orf47, C9orf78, CAPS, CARS1, CBFA2T3, CCDC116, CD7, CD79B, CD82, CD9, CEP68, CHD5, CHP1, CHTF18, CLIC1, CLMN, COL11A2, COL27A1, COMT, COX14, CPVL, CREG1, CS, CSNK1D, CTDSP2, CYBC1, CYSLTR2, DBH, DBN1, DDIT4, DDO, DEGS2, DGUOK, DNAJB12, DTX3, DUS2, ECHS1, ELF1, ELOVL1, ENDOU, EPX, ERN1, ESPN, ESRP2, ESYT1, FAM168A, FASN, FBLN2, FBXL16, FLYWCH1, FRAT1, FRAT2, FSTL4, GAMT, GAS7, GDPD5, GPANK1, GPR107, GPR153, GPS1, GRIN2C, HDAC11, HEATR6, HIC2, HK2, HPS4, HS6ST1, HSD11B1L, HSPA4, ICMT, INAFM2, INO80B, ISG20, JMJD8, KBTBD6, KBTBD7, KCTD5, KIAA0930, KIF5A, KLHL35, KNSTRN, KRT86, LAMC3, LEF1, LGALS12, LMAN2, LRRC45, LSM14B, LST1, LTA, LTB, LTBP3, LY6G5C, MAD1L1, MAP3K20, MAPK1, MARCHF9, MARVELD1, MED22, METRNL, MICU1, MIDN, MMS19, MRPL28, MTRF1, MXD3, NABP2, NAP1L4, NBEAL2, NCKAP5L, NCR3, NECTIN1, NEU1, NFATC3, NOD2, NOL9, NOS3, NR4A1, NUP50, ORM2, OS9, PABPC1L, PATJ, PATL2, PBX2, PCGF1, PDE4B, PDPK1, PGAM1, PIEZO1, PIGV, PIWIL2, PLA2G15, PLAAT5, PLCB2, POFUT4, POLR3D, POLRMT, POMT1, PPP1R35, PPP3CC, PPT2, PREB, PRELID1, PRMT7, PRR29, PRRT1, PRSS21, PRSS22, PRSS33, PRSS41, PTPRU, PTTG1, QTGAL, RAB1A, RAB24, RAB5IF, RAPGEF1, RAPGEF3, RBL1, RELT, RETREG2, RFFL, RFTN1, RNF166, RNF207, RNF43, RNF5, RPL36, RPS18, RPS6KA1, RPUSD1, RTL10, SAMHD1, SARDH, SBNO2, SEC24C, SECTM1, SEL1L3, SELL, SEMG1, SERPINB10, SERPINB2, SERPINB8, SETD2, SHE, SLC16A3, SLC16A5, SLC1A4, SLC2A6, SLC34A1, SLC4A5, SLC7A6, SMIM20, SMO, SMPD3, SMURF1, SNX20, SORBS3, SPG11, SPINT1, SPOCK2, SSRP1, STK16, STKLD1, STX1B, SUOX, SURF1, SURF4, SYNGAP1, TANGO2, TBCD, TET3, TLDC2, TM2D1, TMBIM6, TMED9, TMEM106C, TMIE, TNFRSF25, TNFRSF8, TNRC18, TOMM34, TOR1A, TOR1B, TPM3, TRAPPC2L, TRIM69, TSPAN18, TUBA4A, UBTD1, UCK2, USB1, USP20, USP32, VCL, VDR, VENTX, VMP1, VPS18, VWA7, WARS1, WBP4, WHR1, WHRN, XAF1, YDJC, YPEL1, ZBED3, ZBTB22, ZCWPW1, ZFPM1, ZG16B, ZNF319, ZNF467, ZNF469, ZNF511, ZNF862, ZSWIM8

Column: ERJ-00217-2020.Supplementary_Tables.xlsx-Table_E7-Unnamed_8
Genes (298): AACS, ACOT7, ACVR1B, ACVRL1, ADAM8, ADAMTSL2, ADGRG3, ADK, AGAP3, AIF1, ANAPC16, ANTKMT, AP3M1, ARHGAP19, ARHGAP27, ARID3A, ARVCF, ASCC1, ASIC3, ASPHD2, ASPNAT, ATG9B, ATP1A1, ATP6V0B, ATP6V0E2, ATP8B2, AVPI1, AXIN1, B2M, B4GALT2, BAHD1, BIN3, BMF, BOLA3, BRI3BP, BSG, C6orf47, C9orf78, CAPS, CARS1, CBFA2T3, CCDC116, CD7, CD79B, CD82, CD9, CEP68, CHD5, CHN2, CHP1, CHTF18, CLIC1, CLMN, COL11A2, COL27A1, COMT, COX14, CPVL, CREG1, CS, CSNK1D, CTDSP2, CYBC1, CYSLTR2, DBH, DBN1, DDIT4, DDO, DEGS2, DGUOK, DNAJB12, DTX3, DUS2, ECHS1, ELF1, ELOVL1, ENDOU, EPX, ERN1, ESPN, ESRP2, ESYT1, FAM168A, FASN, FBLN2, FBXL16, FLYWCH1, FRAT1, FRAT2, FSTL4, GAMT, GAS7, GDPD5, GPANK1, GPR107, GPR153, GPS1, GRIN2C, HDAC11, HEATR6, HIC2, HK2, HPS4, HS6ST1, HSD11B1L, HSPA4, ICMT, INAFM2, INO80B, ISG20, JMJD8, KBTBD6, KBTBD7, KCTD5, KIAA0930, KIF5A, KLHL35, KNSTRN, KRT86, LAMC3, LEF1, LGALS12, LMAN2, LRRC45, LSM14B, LST1, LTA, LTB, LTBP3, LY6G5C, MAD1L1, MAPK1, MARCHF9, MARVELD1, MED22, METRNL, MICU1, MIDN, MMP28, MMS19, MRPL28, MTRF1, MXD3, NABP2, NAP1L4, NBEAL2, NCKAP5L, NCR3, NECTIN1, NEU1, NFATC3, NOD2, NOL9, NOS3, NR4A1, NUP50, ORM2, OS9, PABPC1L, PAK6, PATJ, PATL2, PBX2, PCGF1, PDE4B, PDPK1, PGAM1, PIEZO1, PIGV, PIWIL2, PLA2G15, PLAAT5, PLCB2, POFUT4, POLR3D, POLRMT, POMT1, PPP1R35, PPP3CC, PPT2, PREB, PRELID1, PRMT7, PRR29, PRRC2B, PRRT1, PRSS21, PRSS22, PRSS33, PRSS41, PTPRU, PTTG1, QTGAL, RAB1A, RAB24, RAB5IF, RAPGEF1, RAPGEF3, RBL1, RELT, RETREG2, RFFL, RFTN1, RNF166, RNF207, RNF43, RNF5, RPL36, RPS18, RPS6KA1, RPUSD1, RTL10, SAMHD1, SARDH, SBNO2, SEC24C, SECTM1, SEL1L3, SELL, SEMG1, SERPINB10, SERPINB2, SERPINB8, SETD2, SHE, SLC16A3, SLC16A5, SLC1A4, SLC2A6, SLC34A1, SLC4A5, SLC7A6, SMIM20, SMO, SMPD3, SMURF1, SNX20, SORBS3, SPG11, SPINT1, SPOCK2, SSRP1, STK16, STKLD1, STX1B, SUOX, SURF1, SURF4, SYNGAP1, TANGO2, TBCD, TET3, TLDC2, TM2D1, TMBIM6, TMED9, TMEM106C, TMIE, TNFRSF25, TNFRSF8, TNRC18, TOMM34, TOR1A, TOR1B, TPM3, TRAPPC2L, TRIM69, TSPAN18, TUBA4A, UBTD1, UCK2, USB1, USP20, USP32, VCL, VDR, VENTX, VMP1, VPS18, VWA7, WARS1, WBP4, WHR1, WHRN, XAF1, YDJC, YPEL1, ZBED3, ZBTB22, ZCWPW1, ZFPM1, ZG16B, ZNF319, ZNF467, ZNF469, ZNF511, ZNF862, ZSWIM8

Column: ERJ-00217-2020.Supplementary_Tables.xlsx-TableE9-Unnamed_3
Genes (39): ANO2, ASAH2, CASP5, CCND2, CCND3, CD63, CRHBP, DGKD, ERCC5, FLI1, FOXO3, FUT3, GNAQ, GRIK3, GRK6, HMOX1, HRH4, KIFC3, LTC4S, MGST2, MINK1, MTARC1, MYLK, MYLK3, NAT10, NLRP3, NR1H4, NR1I2, OAT, P2RY6, PDE4B, PEBP1, PPIF, RNH1, SOAT1, TOP1, UCK2, VWF, XCR1

Column: ERJ-00217-2020.Supplementary_Tables.xlsx-Table_E10-Unnamed_3
Genes (371): AACS, ABCC4, ABCC6, ACAP2, ACIN1, ACOT11, ADARB1, ADGRF1, ADGRG1, AGO1, AGPAT1, AGPS, AHCYL2, AHNAK, AHR, AIF1, AKAP1, AKNA, ALAS1, ALDH1L1, ALG9, ALOX5, ALOX5AP, ANAPC11, ANAPC16, ANKRD33B, ANKRD55, ANO2, AP5B1, AQP10, AREL1, ARHGAP27, ARHGEF16, ARID1A, ART4, ASAH2, ATP2A3, ATP6V0A2, ATP6V1C1, AVIL, AVPR1B, AZU1, BCDIN3D, BCL2L10, BEND5, BICRAL, BNIP5, C17orf107, C18orf21, C19orf47, C1orf105, CACNG4, CAMK1D, CAPZA3, CASP5, CAT, CAVIN2, CCDC12, CCDC9B, CCND2, CCND3, CCNJL, CCR3, CD58, CD63, CD82, CDK6, CHAC1, CHPT1, CHSY1, CITED2, CKAP4, CLIC4, CMIP, CNTROB, COL26A1, COMMD7, COXFA4, CPEB3, CREG1, CRHBP, CRYBB1, CTSC, CUTA, CXCR4, CXXC1, CYREN, CYRIA, DARS1, DDIT4, DDO, DEGS2, DENND1A, DGKD, DHRS11, DICER1, DNAJB12, DOP1B, DSN1, ECHDC3, EDARADD, EDC4, EFNA5, ENAM, EPX, ERCC5, ERLN, ERP27, ESD, ETV6, F5, FAM181B, FAM194C, FARP2, FASLG, FASTK, FCRLB, FDX1, FECH, FGD4, FLI1, FNDC1, FNDC3B, FOSL2, FOXO3, FOXP1, FUT3, FZR1, GALNT14, GAS7, GCNT4, GDF5, GFOD1, GGA2, GNAQ, GPR153, GRIK3, GRIN2C, GRK6, HEATR6, HK2, HMOX1, HNRNPL, HPS4, HRH4, HS6ST1, HSDL2, HTT, IDH2, IER5, IFNL4, IL17RA, IL33R, IPO13, ITGAE, ITPR2, JARID2, KIAA0319L, KIF20A, KIFC3, LAPTM5, LDB2, LDHD, LDLRAD4, LGALS3, LGALS9, LIMS1, LITAF, LPIN2, LRCH1, LRRC8D, LTBP2, LTC4S, LYSMD2, MAD1L1, MAP3K20, MAPKAPK3, MATCAP2, MBLAC1, MBOAT1, METRNL, MEX3B, MGST2, MINDY1, MINK1, MKS1, MNT, MOK, MPO, MRPS11, MRPS25, MSH6, MSMP, MSRB1, MTARC1, MTURN, MXD4, MYLK, MYLK3, MYO18A, MYO1F, NAT10, NCK2, NECTIN1, NEIL2, NHLRC3, NHLRC4, NHSL3, NLRP3, NOD2, NOL4L, NR1H4, NR1I2, NRF1, NSMCE1, NT5DC3, NUB1, NUP210, OAS1, OAT, ODF1, OGFOD2, OSBPL5, P2RY6, PAQR6, PATJ, PDCL, PDE4B, PDE6H, PDZD8, PDZD9, PEBP1, PFKFB3, PGS1, PIEZO1, PIP5K1C, PIWIL4, PLA2R1, PLAGL2, PLCB2, PLPP7, PNN, POU2F1, PPIF, PPP1R12B, PPP3CC, PRG2, PRPF40A, PRR29, PRRT2, PRSS21, PSMA7, PSMG1, PSTPIP2, PTP4A2, RAB35, RAPGEF3, RAPGEF5, RFFL, RFTN1, RFX2, RFX8, RHEX, RHOH, RNASEH2C, RNF103, RNF157, RNF41, RNH1, RPS6KA5, RREB1, RRP12, RSAD2, RTN3, RUBCNL, SAA1, SAMSN1, SBNO2, SCARB1, SCGB1A1, SCHIP1, SEL1L3, SELENON, SERAC1, SERPINB2, SERPIND1, SIPA1L1, SLC16A3, SLC1A2, SLC25A19, SLC25A25, SLC2A4RG, SLC2A6, SLC30A3, SLC35F2, SLC7A6OS, SLFN14, SMAP2, SMOX, SMURF1, SNRNP200, SNX21, SOAT1, SOCS1, SPMIP2, SPNS2, SPRY1, SPTLC2, SRRM1, SRSF4, STARD13, STIL, STON2, SUSD3, SZT2, TAGAP, TAMALIN, TARS1, TBC1D1, TBKBP1, TFF3, TFR2, TFRC, TGFBI, TJAP1, TLDC2, TLE3, TM7SF2, TM9SF3, TMCC2, TMEM108, TMEM123, TMEM242, TMEM8B, TMOD3, TMT1A, TNIK, TOB1, TOMM34, TOP1, TRIB1, TRIM69, TSPAN14, TTLL1, TUBA4B, TWF2, TYW1B, UBE2L3, UCK2, UGT1A6, USP15, USP20, VAT1, VIT, VPS53, VWF, WARS1, WBP4, WDR73, XAF1, XCR1, ZC3H12C, ZDHHC16, ZFAND3, ZFHX3, ZFP36L2, ZNF22, ZNF407, ZNF684, ZNF862, ZNRF1

Column: ERJ-00217-2020.Supplementary_Tables.xlsx-Table_E11-Unnamed_10
Genes (727): A2ML1, AACS, ABCB9, ABCC1, ABCC6, ABLIM1, ABR, ACACB, ACAD8, ACCS, ACO1, ACOT7, ACP5, ACSL1, ACSL5, ACTMAP, ADAR, ADARB1, ADGRG1, ADORA3, AFF3, AGPAT1, AGTRAP, AHCYL2, AK2, AKAP1, ALAS1, ALDH6A1, ALOX5AP, ALPP, AMBRA1, AMIGO2, AMN, AMPD3, ANAPC11, ANAPC16, ANGPT2, ANKFY1, ANKRD33B, ANXA4, AP5B1, APOLD1, AQP9, AREL1, ARFGAP2, ARHGAP10, ARHGAP12, ARHGDIA, ARID1A, ARID3A, ARL15, ARL4D, ARL8B, ARPP19, ASAP1, ASIC1, ATF7, ATG10, ATG14, ATP2C1, ATPAF2, AXIN1, B3GNT2, B3GNT8, B4GALNT4, BACH1, BCAS3, BCAT1, BCL2L10, BDH1, BLTP2, BMPR1A, BNIP3L, BNIP5, BOLA3, BPIFC, BPNT2, BRD4, BRI3, BTAF1, BTG3, C11orf24, C11orf42, C11orf91, C14orf93, C19orf47, C1orf105, C1orf174, C2CD4D, C2orf69, C5orf34, C6orf132, CAB39, CABCOCO1, CACNA1D, CACNB2, CACUL1, CALHM6, CALML4, CAMK1D, CAMSAP1, CANX, CAP1, CAPG, CAPN2, CARS2, CATSPER4, CBFB, CC2D2B, CCDC141, CCDC200, CCDC32, CCDC85C, CCL23, CCM2, CCND1, CCNE2, CCR9, CCSER2, CD300LF, CD9, CDC7, CDH18, CDRT15, CEBPB, CELF2, CELF6, CEP170B, CFAP418, CHAC1, CHD9, CHMP3, CHRM1, CHST11, CHSY1, CKAP2L, CKS2, CLC, CLDN3, CLIC5, CLPB, CMTM1, CNN3, COA5, COG7, COL15A1, COL20A1, COPS5, CORT, COXFA4L3, CPB2, CPEB4, CPNE2, CREG1, CRTC3, CS, CSAD, CSE1L, CSF2RB, CSGALNACT1, CSPP1, CTNNBL1, CTSZ, CTTNBP2, CXCR4, CYB5A, CYP1A2, CYP26A1, CYP8B1, CYSTM1, DAD1, DAG1, DAP, DCAKD, DCD, DDC, DEGS2, DENND1A, DEPDC1B, DEPDC5, DGKD, DGKI, DHRS12, DHRS7, DICER1, DMAC2L, DMBT1, DNAH17, DNAJC10, DNAJC4, DNAJC7, DNHD1, DOCK8, DOP1B, DPEP2NB, DPH7, DPPA3, DRC10, DSN1, DUSP1, DUSP6, DYRK1A, DYRK2, EARS2, EBF2, EDEM3, EED, EGR1, ELL3, ELMO1, ELOVL6, ENG, ENPP2, EP400, EPB41, EPS15L1, EPX, ERGIC1, ERH, ERMAP, ESD, EXD2, EXD3, EYA3, FADD, FADS2, FAM151B, FAM180A, FAM194C, FAM20B, FAM216B, FAM53A, FASN, FBP1, FBXO7, FECH, FFAR2, FGF1, FHIP1B, FLCN, FNDC3B, FOXJ2, FOXK1, FOXN2, FOXP1, FRRS1, FTL, FZR1, GABARAPL2, GADD45A, GALNT12, GALNT14, GAPVD1, GAS7, GATAD2A, GCM1, GCNT4, GDF5, GDNF, GFPT2, GFRA2, GGA2, GLRX, GLYR1, GNA14, GNAQ, GNLY, GPD2, GPI, GPR153, GPR176, GRAMD1B, GRAMD4, GRB10, GSE1, GTSF1L, GUSB, GYG1, GYPC, HASPIN, HCAR3, HCFC2, HDAC1, HERC1, HHAT, HIPK2, HK2, HK3, HMGCL, HMGXB4, HNRNPF, HNRNPLL, HS6ST1, HSD17B12, HSDL2, HSPB9, HYAL3, IFNGR1, IFT27, IGLL1, IKZF4, IL34, IL4, IL5RA, INHBA, INHBB, INO80C, INPP4A, INPP5A, INSR, INTS8, IQSEC1, IRGC, ITGAL, ITGAV, ITIH1, ITM2C, ITPR2, JAGN1, JAML, JARID2, JAZF1, JDP2, KANK1, KAT5, KAT8, KCNAB2, KCNH2, KCNK10, KDM4B, KEL, KIAA0040, KIAA0232, KLF1, KLHDC7B, KMT5A, KPNB1, KRT19, KRT72, KSR1, LARP4B, LBH, LCAT, LGALS12, LGALS3, LGALS4, LGALS9, LIF, LIMK2, LITAF, LMAN2, LPCAT2, LPCAT3, LPP, LRIG1, LRP12, LRRC17, LRRC8A, LRRC8D, LRSAM1, LRTM2, LTBP1, LTBP2, LTBP4, LTC4S, LYSMD2, MAF, MAFK, MANBAL, MAP1LC3C, MAP2K3, MAP3K8, MAPK13, MBOAT1, MCC, MCFD2, MED25, MED27, METRNL, METTL17, MFHAS1, MFSD6, MGAT3, MGLL, MIB1, MICAL2, MINK1, MITF, MKNK2, MKS1, MLEC, MMAB, MND1, MNT, MOGAT2, MRPL45, MRPS25, MSANTD1, MSMP, MTCL1, MTCL2, MTHFS, MTMR10, MUC13, MUSK, MXRA7, MYB, MYLK3, MYOF, MYT1L, NAA16, NADK, NARF, NCF4, NCK1, NCK2, NCOA6, NCSTN, NECTIN1, NEDD9, NENF, NET1, NFIA, NHLRC4, NHSL3, NME2, NOD1, NOLC1, NPRL3, NPS, NR0B2, NRCAM, NSMAF, NUDT4, ODF1, OR1F1, OR6S1, OSBPL3, OSBPL5, OSBPL9, P2RY2, PADI2, PAPSS1, PARL, PATJ, PAXBP1, PCCA, PCED1B, PDCD6IP, PDE4B, PDE4D, PDE6H, PDHX, PDLIM7, PDPK1, PDZD8, PGA5, PGPEP1L, PHF20, PICALM, PIGN, PIK3AP1, PIK3CB, PIK3R1, PIK3R6, PIRT, PIWIL2, PLA2G4F, PLAUR, PLB1, PLCL2, PLGRKT, PNN, POGZ, POLR2L, POPDC2, PPARG, PPIF, PPME1, PPP1R15B, PPP2CA, PPP2R1B, PRDX6, PRELID3A, PRG2, PRKAG2, PRKCZ, PROZ, PRSS21, PSEN1, PSMA7, PSMC3IP, PTAFR, PTGDR2, PTGER4, PTPN18, PTPRE, PTPRJ, PTTG2, PUM3, PYGL, QRICH2, RAB11FIP4, RAB14, RAB19, RAB3B, RAB7A, RAB8B, RABGGTA, RABL6, RALBP1, RASGRP1, RASL11A, RASSF2, RASSF3, RBM15B, RCC2, RCSD1, RD3, RFC2, RFC3, RHBDD2, RIBC2, RIC1, RIPOR2, RNASE2, RNASE7, RNASEH2C, RNF10, RNF103, RNF122, RNF24, RNF41, RNGTT, RPS6KA2, RRBP1, RREB1, RSAD2, RTN3, RUMY1, RUMY2, RUNX1, RUSC2, RYBP, RYR3, SACK1C, SAMD11, SAMD13, SAP30L, SASH1, SAXO6, SCAND1, SCGB1A1, SCGN, SEC16B, SEC31B, SECISBP2, SEPTIN11, SEPTIN8, SERPINB2, SETD1A, SETMAR, SH2B2, SH2D3C, SIGLEC8, SLC11A1, SLC13A2, SLC16A12, SLC16A3, SLC19A1, SLC22A25, SLC24A1, SLC24A3, SLC25A19, SLC25A25, SLC25A26, SLC25A33, SLC29A1, SLC2A8, SLC37A1, SLC39A4, SLC45A4, SLC4A5, SLC4A8, SLC51A, SLC66A1, SLC66A2, SLC68A1, SLC6A6, SLC7A1, SLC7A6OS, SLFN14, SMAP2, SMARCAD1, SMARCC1, SMIM29, SMOX, SMURF1, SNAPC1, SNN, SNRNP200, SNX4, SPAST, SPATA12, SPHK1, SPOCK2, SPSB2, SPTAN1, SRSF4, ST3GAL4, STAR, STAT4, STIL, STING1, STON1-GTF2A1L, STT3A, STX2, STX3, STX6, SUCO, SUDS3, SUSD1, SUSD2, SYNDIG1, SYT8, TANK, TBC1D1, TBC1D9B, TCAIM, TCEA2, TCF12, TCF7, TEAD1, TENT5C, TET3, TFCP2L1, TFDP2, TFF1, TFF2, TFR2, TFRC, TGFB1I1, TGFB3, THBS1, THG1L, TIFAB, TINCR, TLDC2, TLE1, TM9SF2, TMED3, TMEFF1, TMEM11, TMEM117, TMEM175, TMEM185B, TMEM229B, TMEM263, TMOD3, TMPPE, TNIK, TNIP1, TNR, TOM1L2, TOMM34, TOR1AIP2, TPCN1, TPCN2, TRAF3IP2, TRANK1, TRAP1, TRERF1, TRIB1, TRIM33, TRIM4, TRIM8, TSHB, TTC17, TTYH3, TUBD1, TUBG2, TXN2, U2SURP, UBR1, UBR4, UBXN11, UCP3, ULBP3, URI1, USP20, USP32, UTP4, UVRAG, VAPB, VCF1, VGLL4, VPS53, WASF2, WBP4, WDFY2, WDR20, WDR37, WEE1, WIPI1, WWOX, WWP2, XIRP1, YWHAQ, ZBTB48, ZC3H11A, ZDHHC20, ZFAT, ZFHX3, ZFYVE28, ZNF202, ZNF22, ZNF428, ZNF438, ZNF48, ZNF507, ZNF609, ZNF662, ZNF789, ZNF827, ZNF862, ZNRF1, ZSCAN5A

Column: ERJ-00217-2020.Supplementary_Tables.xlsx-Table_E12-Unnamed_3
Genes (83): AACS, ABCC6, AGPAT1, AKAP1, ANAPC11, ANKRD33B, AREL1, BCL2L10, C19orf47, C1orf105, CAMK1D, CHSY1, CREG1, DEGS2, DENND1A, DGKD, DICER1, DOP1B, DSN1, EPX, ESD, FAM194C, FECH, FZR1, GALNT14, GCNT4, GDF5, GNAQ, GPR153, HK2, ITPR2, JARID2, LGALS3, LGALS9, LITAF, LTBP2, LTC4S, LYSMD2, MBOAT1, METRNL, MINK1, MKS1, MNT, MRPS25, MSMP, MYLK3, NHLRC4, ODF1, PATJ, PDE4B, PDE6H, PDZD8, PNN, PRG2, PRSS21, PSMA7, RNASEH2C, RNF103, RNF41, RSAD2, RTN3, RUMY1, SCGB1A1, SLC25A25, SLFN14, SMOX, SMURF1, SNRNP200, SRSF4, STIL, TBC1D1, TLDC2, TMOD3, TNIK, TOMM34, TRIB1, USP20, WBP4, XAF1, ZFHX3, ZNF22, ZNF862, ZNRF1

Column: ERJ-00217-2020.Supplementary_Tables.xlsx-Table_E13-Unnamed_2
Genes (470): AACS, ABL2, ACKR2, ACOT7, ACP2, ACP5, ACTN4, ADAM8, AGAP3, AK2, AKAP1, ALOX15, ANAPC16, ANTKMT, ANXA6, AOC1, AP1M1, AP5B1, APOLD1, ARFGEF2, ARHGAP10, ARHGEF40, ARL4D, ARMH2, ARPP19, ARRDC1, ASIC3, ASL, ATG9B, ATN1, ATP11A, ATP6V0E2, ATP8B3, AXIN1, BABAM2, BANF1, BHLHA15, BNIP3L, BOLA3, BRCA1, BRI3, BRI3BP, BSDC1, C11orf68, C12orf57, C1orf174, C20orf204, C6orf62, C9orf78, CAB39, CACNA1I, CALHM6, CAMKK2, CAND2, CAPN12, CAPN2, CAPNS2, CATSPER1, CCDC200, CCDC62, CCDC85B, CD151, CD2BP2, CD300LF, CD52, CDC42BPB, CDCA4, CDK5, CEP104, CEP170B, CEP85, CFAP68, CFL1, CHD5, CHSY1, CHTF18, CLC, CLDND2, CLMN, CLSTN1, CNKSR1, CNR2, CNTNAP1, COA3, COA5, COBL, COG7, COL18A1, CORO1A, COX4I1, CPSF1, CRBN, CREG1, CS, CTDSP1, CTU2, CXCR1, CYBA, DAPK2, DCAKD, DCP2, DCTN5, DDX11, DDX41, DEGS2, DEPDC5, DFFB, DGUOK, DHRS12, DHX8, DIXDC1, DLST, DNAH17, DPEP2, DRAP1, DSTN, DUS2, EARS2, ECH1, ECHS1, EFEMP2, EID2, EIF1AD, ELF1, EMC8, EPHB6, EPOR, EPX, ERI1, ERP27, ESPN, ESYT1, ETFB, ETHE1, F12, FAM20B, FAM89B, FBP1, FBRS, FBXL16, FHIP1B, FIBP, FLYWCH1, FOXP1, FPGS, GADD45G, GASK1A, GATA2, GFPT1, GGA2, GGT7, GIMAP1, GIMAP5, GNB1, GNB3, GPBAR1, GPI, GPR107, GPR132, GPR153, GPR55, GPX3, GRAMD1B, GRB10, GSE1, GUCA1B, GUSB, HAS3, HES4, HIP1R, HK2, HNRNPUL2, HPS6, HSD17B1, HSF5, ICMT, IGF1R, IL10RA, IL4, IL5RA, INO80B, INPP1, ITGAL, ITM2C, JAML, JMJD8, JUP, KAT5, KBTBD6, KBTBD7, KCNK7, KCNT1, KCTD5, KIAA0319, KLHL17, KLRG1, KPNA5, KRT2, KRT72, LAG3, LBHD1, LETM1, LGALS12, LGALS4, LITAF, LOC400499, LPAR1, LPCAT2, LRIG1, LRP12, LRRC4, LRSAM1, LSM14B, LTBP2, MAD1L1, MAK16, MAP3K11, MAP4K1, MARCKSL1, MCC, MCF2L, MCPH1, MED27, METRNL, METTL17, MFHAS1, MGAT3, MGAT4A, MGP, MIA, MKNK1, MORN1, MORN3, MRPL28, MRPS2, MTCL2, MTRF1, MUS81, MVD, MYC, MYH7B, MYO5A, NABP2, NBR1, NDFIP2, NELFB, NET1, NFIA, NFKBIB, NFU1, NGFR, NHERF1, NIP7, NKG7, NOL9, NOS3, P2RX4, P2RX7, P3H3, PABPC1L, PAFAH2, PALS2, PATJ, PBX2, PCGF1, PDCD6IP, PDE4B, PDIK1L, PDPK1, PEDS1, PERM1, PGS1, PHC1, PIEZO1, PIK3CD, PIP5K1A, PISD, PITPNM2, PLAAT5, PLCD3, PLD3, PLD4, PLEKHN1, PLK1, PLPPR2, PMP22, POFUT3, POGZ, POLR2G, PPARG, PPIB, PPIH, PPP1R26, PPP2R2A, PPT2, PRKCZ, PRR14L, PRRT1, PRSS21, PRSS22, PRSS33, PRSS41, PRSS57, PSMB4, PSMD4, PTGDR2, PTMS, PTPN4, PTPN6, PTPRU, QTGAL, RAB37, RAB3D, RAB5IF, RAF1, RALB, RASSF2, RBL1, RBM26, RETREG3, RGL3, RGS19, RIPOR2, RNASE2, RNASE3, RNASE6, RNASEH2C, RNASET2, RND2, RNF122, RNF166, RNF207, RNF5, RNH1, RPL12, RPS6KA2, RPS6KA4, RPS6KL1, RPUSD1, RRBP1, RYR1, SAMHD1, SART1, SBNO2, SCPEP1, SCYL1, SEMG1, SEPHS2, SEPTIN8, SFI1, SH3BGRL3, SIGLEC10, SIGLEC8, SIRT2, SLC11A1, SLC2A3, SLC2A8, SLC37A1, SLC43A3, SLC4A5, SLC51A, SLC7A1, SMAD7, SMIM1, SMURF1, SNAI3, SND1, SNN, SNTB2, SNX27, SNX32, SPOP, SPSB1, SRCAP, SSRP1, STAU1, STON1, SUOX, SYNM, TANK, TASOR2, TBCD, TDP2, TECPR1, TENT5B, TET3, TFF3, TGFBR3, TLDC2, TM2D1, TMBIM1, TMED6, TMED9, TMEM109, TMEM131L, TMEM179B, TMEM184A, TMEM203, TMEM38A, TMPRSS3, TMUB1, TNFRSF25, TNFSF12, TNIK, TOMM34, TOR1A, TOR1B, TOR2A, TOR3A, TOR4A, TPI1, TRAPPC1, TRAPPC9, TRERF1, TRIM2, TRIM27, TRNT1, TRPV6, TSPAN4, TSPYL4, TTC7A, TVP23C, UBASH3A, UCKL1, UNC50, USP20, USP47, UTP4, VAT1, VEGFB, VENTX, VIL1, VPS25, VPS28, WARS1, WBP4, WHR1, WRAP73, WWOX, XAF1, XRCC1, YLPM1, YWHAH, ZBTB3, ZBTB42, ZDHHC18, ZDHHC19, ZFPM1, ZG16B, ZMYND19, ZNF175, ZNF202, ZNF221, ZNF300, ZNF404, ZNF467, ZNF469, ZNF511, ZNF512B, ZNF652, ZNF660, ZNF683, ZNF747, ZNF768, ZNF785, ZNF79, ZNF823, ZNF862, ZNFX1, ZNRD2

Column: ERJ-00217-2020.Supplementary_Tables.xlsx-Table_E13-Unnamed_8
Genes (468): AACS, ABL2, ACKR2, ACOT7, ACP2, ACP5, ACTN4, ADAM8, AGAP3, AK2, AKAP1, ALOX15, ANAPC16, ANTKMT, ANXA6, AOC1, AP1M1, AP5B1, APOLD1, ARFGEF2, ARHGAP10, ARHGEF40, ARL4D, ARMH2, ARPP19, ARRDC1, ASIC3, ASL, ATG9B, ATN1, ATP11A, ATP6V0E2, ATP8B3, AXIN1, BABAM2, BANF1, BHLHA15, BNIP3L, BOLA3, BRCA1, BRI3, BRI3BP, BSDC1, C11orf68, C12orf57, C1orf174, C20orf204, C6orf62, C9orf78, CAB39, CACNA1I, CALHM6, CAMKK2, CAND2, CAPN12, CAPN2, CAPNS2, CATSPER1, CCDC200, CCDC62, CCDC85B, CD151, CD2BP2, CD300LF, CD52, CDC42BPB, CDCA4, CDK5, CEP104, CEP170B, CEP85, CFAP68, CFL1, CHD5, CHSY1, CHTF18, CLC, CLDND2, CLMN, CLSTN1, CNKSR1, CNR2, CNTNAP1, COA3, COA5, COBL, COG7, COL18A1, CORO1A, COX4I1, CPSF1, CRBN, CREG1, CS, CTDSP1, CTU2, CXCR1, CYBA, DAPK2, DCAKD, DCP2, DCTN5, DDX11, DDX41, DEGS2, DEPDC5, DFFB, DGUOK, DHRS12, DHX8, DIXDC1, DLST, DNAH17, DPEP2, DRAP1, DSTN, DUS2, EARS2, ECH1, ECHS1, EFEMP2, EID2, EIF1AD, ELF1, EMC8, EPHB6, EPOR, EPX, ERI1, ERP27, ESPN, ESYT1, ETFB, ETHE1, F12, FAM20B, FAM89B, FBP1, FBRS, FBXL16, FHIP1B, FIBP, FLYWCH1, FOXP1, FPGS, GADD45G, GASK1A, GATA2, GFPT1, GGA2, GGT7, GIMAP1, GIMAP5, GNB1, GNB3, GPBAR1, GPI, GPR107, GPR132, GPR153, GPR55, GPX3, GRAMD1B, GRB10, GSE1, GUCA1B, GUSB, HAS3, HES4, HIP1R, HK2, HNRNPUL2, HPS6, HSD17B1, HSF5, ICMT, IGF1R, IL10RA, IL4, IL5RA, INO80B, INPP1, ITGAL, ITM2C, JAML, JMJD8, JUP, KAT5, KBTBD6, KBTBD7, KCNK7, KCNT1, KCTD5, KIAA0319, KLHL17, KLRG1, KPNA5, KRT2, KRT72, LAG3, LETM1, LGALS12, LGALS4, LITAF, LPAR1, LPCAT2, LRIG1, LRP12, LRRC4, LRSAM1, LSM14B, LTBP2, MAD1L1, MAK16, MAP3K11, MAP4K1, MARCKSL1, MCC, MCF2L, MCPH1, MED27, METRNL, METTL17, MFHAS1, MGAT3, MGAT4A, MGP, MIA, MKNK1, MMP28, MORN1, MORN3, MRPL28, MRPS2, MTCL2, MTRF1, MUS81, MVD, MYC, MYH7B, MYO5A, NABP2, NBR1, NDFIP2, NELFB, NET1, NFIA, NFKBIB, NFU1, NGFR, NHERF1, NIP7, NKG7, NOL9, NOS3, P2RX4, P2RX7, P3H3, PABPC1L, PADI6, PAFAH2, PATJ, PBX2, PCGF1, PDCD6IP, PDE4B, PDIK1L, PDPK1, PEDS1, PERM1, PGS1, PHC1, PIEZO1, PIK3CD, PIP5K1A, PISD, PITPNM2, PLAAT5, PLCD3, PLD3, PLD4, PLEKHN1, PLK1, PMP22, POFUT3, POGZ, POLR2G, PPARG, PPIB, PPIH, PPP1R26, PPP2R2A, PPT2, PRKCZ, PRR14L, PRRT1, PRSS21, PRSS22, PRSS33, PRSS41, PRSS57, PSMB4, PSMD4, PTGDR2, PTMS, PTPN4, PTPN6, PTPRU, QTGAL, RAB37, RAB3D, RAB5IF, RAF1, RALB, RASSF2, RBL1, RBM26, RETREG3, RGL3, RGS19, RIPOR2, RNASE2, RNASE3, RNASE6, RNASEH2C, RNASET2, RND2, RNF122, RNF166, RNF207, RNF5, RNH1, RPL12, RPS6KA2, RPS6KA4, RPS6KL1, RPUSD1, RRBP1, RYR1, SAMHD1, SART1, SBNO2, SCPEP1, SCYL1, SEMG1, SEPHS2, SEPTIN8, SFI1, SH3BGRL3, SIGLEC10, SIGLEC8, SIRT2, SLC11A1, SLC2A3, SLC2A8, SLC37A1, SLC43A3, SLC4A5, SLC51A, SLC7A1, SMAD7, SMIM1, SMURF1, SNAI3, SND1, SNN, SNTB2, SNX27, SNX32, SPOP, SPSB1, SRCAP, SSRP1, STAU1, STON1, SUOX, SYNM, TANK, TASOR2, TBCD, TDP2, TECPR1, TENT5B, TET3, TFF3, TGFBR3, TLDC2, TM2D1, TMBIM1, TMED6, TMED9, TMEM109, TMEM131L, TMEM179B, TMEM184A, TMEM203, TMEM38A, TMPRSS3, TMUB1, TNFRSF25, TNFSF12, TNIK, TOMM34, TOR1A, TOR1B, TOR2A, TOR3A, TOR4A, TPI1, TRAPPC1, TRAPPC9, TRERF1, TRIM2, TRIM27, TRNT1, TRPV6, TSPAN4, TSPYL4, TTC7A, TVP23C, UBASH3A, UCKL1, UNC50, USP20, USP47, UTP4, VAT1, VEGFB, VENTX, VIL1, VPS25, VPS28, WARS1, WBP4, WHR1, WRAP73, WWOX, XAF1, XRCC1, YLPM1, YWHAH, ZBTB3, ZBTB42, ZDHHC18, ZDHHC19, ZFPM1, ZG16B, ZMYND19, ZNF175, ZNF202, ZNF221, ZNF300, ZNF404, ZNF467, ZNF469, ZNF511, ZNF512B, ZNF652, ZNF660, ZNF683, ZNF747, ZNF768, ZNF785, ZNF79, ZNF823, ZNF862, ZNFX1, ZNRD2

Column: ERJ-00217-2020.Supplementary_Tables.xlsx-Table14-Unnamed_3
Genes (49): ACSL5, AMPD3, ASIC1, BRD4, CCNE2, CCR9, CDC7, COG7, DAG1, DGKD, EED, EGR1, ENPP2, FFAR2, FGF1, GNAQ, HDAC1, INHBA, INSR, KAT5, KAT8, KDM4B, KLF1, KMT5A, LCAT, LTC4S, MAFK, MGLL, MINK1, MKNK2, MUSK, MYLK3, NAA16, NOD1, NPS, P2RY2, PADI2, PDE4B, PPARG, PPIF, PPME1, PYGL, RAB7A, SPHK1, SPSB2, TCF7, TFDP2, TRAP1, WEE1

Column: ERJ-00217-2020.Supplementary_Tables.xlsx-Table_E15-Unnamed_3
Genes (703): A2ML1, AACS, ABCB9, ABCC1, ABCC6, ABLIM1, ABR, ACACB, ACAD8, ACCS, ACO1, ACOT7, ACP5, ACSL1, ACSL5, ACTMAP, ADAR, ADARB1, ADGRG1, ADORA3, AFF3, AGPAT1, AGTRAP, AHCYL2, AK2, AKAP1, ALAS1, ALDH6A1, ALOX5AP, ALPP, AMBRA1, AMIGO2, AMN, AMPD3, ANGPT2, ANKFY1, ANKRD33B, ANXA4, AP5B1, APOLD1, AQP9, AREL1, ARFGAP2, ARHGAP10, ARHGAP12, ARHGAP19, ARHGDIA, ARID1A, ARID3A, ARL15, ARL4D, ARL8B, ARPP19, ASAP1, ASIC1, ATF7, ATG10, ATG14, ATP2C1, ATPAF2, AXIN1, B3GNT2, B3GNT8, B4GALNT4, BACH1, BCAS3, BCAT1, BCL2L10, BDH1, BLTP2, BMPR1A, BNIP3L, BNIP5, BOLA3, BPIFC, BPNT2, BRD4, BRI3, BTAF1, BTG3, C11orf24, C11orf42, C11orf91, C14orf93, C19orf47, C1orf105, C1orf174, C2CD4D, C2orf69, C5orf34, C6orf132, CAB39, CABCOCO1, CACNB2, CACUL1, CALHM6, CALML4, CAMK1D, CAMSAP1, CANX, CAP1, CAPG, CAPN2, CARS2, CATSPER4, CBFB, CC2D2B, CCDC141, CCDC200, CCDC32, CCDC85C, CCL23, CCM2, CCND1, CCNE2, CCR9, CCSER2, CD300LF, CD9, CDC7, CDH18, CDRT15, CEBPB, CELF2, CELF6, CEP170B, CFAP418, CHAC1, CHD9, CHMP3, CHRM1, CHST11, CHSY1, CKAP2L, CKS2, CLC, CLDN3, CLIC5, CLPB, CMTM1, CNN3, COA5, COG7, COL15A1, COL20A1, COPS5, CORT, COXFA4L3, CPB2, CPEB4, CPNE2, CREG1, CRTC3, CS, CSAD, CSE1L, CSF2RB, CSPP1, CTNNBL1, CTSZ, CTTNBP2, CXCR4, CYB5A, CYP1A2, CYP26A1, CYP8B1, CYSTM1, DAD1, DAG1, DAP, DCAKD, DCD, DDC, DEGS2, DENND1A, DEPDC1B, DEPDC5, DGKD, DGKI, DHRS12, DHRS7, DICER1, DMAC2L, DMBT1, DNHD1, DOCK8, DOP1B, DPH7, DPPA3, DRC10, DSN1, DUSP1, DUSP6, DYRK1A, DYRK2, EARS2, EBF2, EDEM3, EED, EGR1, ELL3, ELMO1, ELOVL6, ENG, ENPP2, EP400, EPB41, EPS15L1, EPX, ERGIC1, ERH, ERMAP, ESD, EXD2, EXD3, EYA3, FADD, FADS2, FAM151B, FAM180A, FAM194C, FAM20B, FAM216B, FAM53A, FASN, FBP1, FBXO7, FECH, FFAR2, FGF1, FHIP1B, FLCN, FNDC3B, FOXJ2, FOXK1, FOXN2, FOXP1, FRRS1, FZR1, GABARAPL2, GADD45A, GALNT12, GALNT14, GAPVD1, GAS7, GATAD2A, GCM1, GCNT4, GDF5, GDNF, GFPT2, GFRA2, GGA2, GLRX, GLYR1, GMCL2, GNLY, GPD2, GPI, GPR153, GPR176, GRAMD1B, GRAMD4, GRB10, GSE1, GTSF1L, GUSB, GYG1, GYPC, HASPIN, HCFC2, HDAC1, HERC1, HHAT, HIPK2, HK2, HK3, HMGCL, HMGXB4, HNRNPF, HNRNPLL, HS6ST1, HSD17B12, HSDL2, HSPB9, HYAL3, IFNGR1, IFT27, IGLL1, IKZF4, IL34, IL4, IL5RA, INHBA, INHBB, INO80C, INPP4A, INPP5A, INSR, INTS8, IQSEC1, IRGC, ITGAL, ITGAV, ITIH1, ITM2C, ITPR2, JAGN1, JAML, JARID2, JAZF1, JDP2, KANK1, KAT5, KAT8, KCNH2, KCNK10, KDM4B, KEL, KIAA0040, KIAA0232, KLF1, KLHDC7B, KMT5A, KPNB1, KRT19, KRT72, KSR1, LARP4B, LBH, LCAT, LGALS12, LGALS3, LGALS4, LGALS9, LIF, LIMK2, LITAF, LMAN2, LPCAT2, LPCAT3, LPP, LRIG1, LRP12, LRRC17, LRRC8A, LRRC8D, LRSAM1, LRTM2, LTBP1, LTBP2, LTBP4, LTC4S, LYSMD2, MAF, MAFK, MANBAL, MAP1LC3C, MAP2K3, MAP3K8, MAPK13, MBOAT1, MCC, MCFD2, MED25, MED27, METRNL, METTL17, MFHAS1, MFSD6, MGAT3, MGLL, MIB1, MICAL2, MINK1, MITF, MKNK2, MKS1, MLEC, MMAB, MND1, MNT, MOGAT2, MRPS25, MSANTD1, MSMP, MTCL1, MTCL2, MTHFS, MTMR10, MUC13, MUSK, MXRA7, MYB, MYLK3, MYOF, MYT1L, NAA16, NCF4, NCK1, NCK2, NCOA6, NCSTN, NECTIN1, NEDD9, NENF, NET1, NFIA, NHLRC4, NHSL3, NME2, NOD1, NOLC1, NPRL3, NPS, NR0B2, NRCAM, NSMAF, NUDT4, ODF1, OR1F1, OR6S1, OSBPL3, OSBPL5, P2RY2, PADI2, PAPSS1, PARL, PATJ, PAXBP1, PCCA, PCED1B, PDCD6IP, PDE4B, PDE4D, PDE6H, PDHX, PDLIM7, PDZD8, PGA5, PGPEP1L, PHF20, PICALM, PIGN, PIK3AP1, PIK3CB, PIK3R1, PIK3R6, PIRT, PIWIL2, PLA2G4F, PLAUR, PLB1, PLCL2, PLGRKT, PNN, POGZ, POLR2L, POPDC2, PPARG, PPIF, PPME1, PPP1R15B, PPP2CA, PPP2R1B, PRDX6, PRELID3A, PRG2, PRKAG2, PRKCZ, PROZ, PRSS21, PSEN1, PSMA7, PSMC3IP, PTAFR, PTGDR2, PTGER4, PTPN18, PTPRE, PTPRJ, PTTG2, PUM3, PYGL, QRICH2, RAB11FIP4, RAB14, RAB19, RAB3B, RAB7A, RAB8B, RABGGTA, RABL6, RALBP1, RASGRP1, RASL11A, RASSF2, RASSF3, RBM15B, RCC2, RCSD1, RD3, RFC2, RFC3, RHBDD2, RIBC2, RIC1, RIPOR2, RNF10, RNF103, RNF122, RNF24, RNF41, RNGTT, RPS6KA2, RRBP1, RREB1, RSAD2, RTN3, RUMY2, RUNX1, RUSC2, RYBP, RYR3, SACK1C, SAMD11, SAMD13, SAP30L, SASH1, SAXO6, SCAND1, SCGB1A1, SCGN, SEC16B, SEC31B, SECISBP2, SEPTIN11, SEPTIN8, SERPINB2, SETD1A, SETMAR, SH2B2, SH2D3C, SIGLEC8, SLC11A1, SLC13A2, SLC16A12, SLC16A3, SLC19A1, SLC22A25, SLC24A1, SLC24A3, SLC25A19, SLC25A25, SLC25A26, SLC25A33, SLC29A1, SLC2A8, SLC37A1, SLC39A4, SLC45A4, SLC4A5, SLC4A8, SLC51A, SLC66A1, SLC66A2, SLC68A1, SLC6A6, SLC7A1, SLC7A6OS, SLFN14, SMAP2, SMARCAD1, SMARCC1, SMIM29, SMOX, SMURF1, SNN, SNRNP200, SNX4, SPAST, SPATA12, SPHK1, SPOCK2, SPSB2, SPTAN1, SRSF4, ST3GAL4, STAR, STAT4, STIL, STING1, STT3A, STX2, STX3, STX6, SUCO, SUDS3, SUSD1, SUSD2, SYNDIG1, SYT8, TANK, TBC1D1, TBC1D9B, TCAIM, TCEA2, TCF12, TCF7, TEAD1, TEN1, TENT5C, TET3, TFCP2L1, TFDP2, TFF1, TFF2, TFR2, TFRC, TGFB1I1, TGFB3, THBS1, THG1L, TIFAB, TINCR, TLDC2, TLE1, TM9SF2, TMED3, TMEFF1, TMEM11, TMEM117, TMEM185B, TMEM229B, TMEM263, TMOD3, TMPPE, TNIK, TNIP1, TNR, TOM1L2, TOMM34, TOR1AIP2, TPCN1, TPCN2, TRAF3IP2, TRANK1, TRAP1, TRERF1, TRIB1, TRIM33, TRIM4, TRIM8, TSHB, TTC17, TTYH3, TUBD1, TUBG2, TXN2, U2SURP, UBR1, UBR4, UBXN11, UCP3, ULBP3, URI1, USP20, USP32, UTP4, UVRAG, VAPB, VGLL4, VPS53, WASF2, WBP4, WDFY2, WDR20, WDR37, WEE1, WIPI1, WWOX, WWP2, XAF1, XIRP1, YWHAQ, ZBTB48, ZC3H11A, ZFAT, ZFHX3, ZFYVE28, ZNF202, ZNF22, ZNF428, ZNF438, ZNF48, ZNF507, ZNF609, ZNF662, ZNF789, ZNF827, ZNF862, ZNRF1, ZSCAN5A

Column: ERJ-00217-2020.Supplementary_Tables.xlsx-Table_E16-Unnamed_3
Genes (91): AACS, ACAP2, ADARB1, ADGRG1, AHR, AKAP1, ALAS1, ALG9, ANKRD33B, AP5B1, AREL1, ARHGAP27, ARID1A, ATP2A3, C1orf105, CAMK1D, CCR3, CD58, CDK6, CHAC1, CITED2, CRYBB1, CXCR4, CYRIA, DDIT4, DDO, DICER1, DOP1B, EFNA5, EPX, ETV6, FASLG, FECH, FNDC3B, FOXP1, GDF5, GFOD1, HK2, HTT, IL33R, ITPR2, JARID2, KIAA0319L, LITAF, LPIN2, LRCH1, LTBP2, LYSMD2, METRNL, MKS1, MNT, MSMP, NCK2, NECTIN1, NHSL3, NOD2, NT5DC3, ODF1, OSBPL5, PATJ, PDCL, PDE6H, PFKFB3, PIWIL4, PNN, PRG2, PSMG1, RAPGEF5, RFX2, RNF157, RREB1, RTN3, SBNO2, SCARB1, SCHIP1, SERPINB2, SLC25A25, SLC2A4RG, SMOX, SOCS1, TBKBP1, TFR2, TFRC, TLDC2, TMCC2, TNIK, TOMM34, TRIB1, VPS53, ZNF22, ZNF862
